Paper: PMC13692683
Gene lists read by software from the paper's tables and supplementary files (Rummagene). Names were converted to human gene symbols, whatever the organism studied; row order is not kept.

Column: mmc9.docx-0-Gene; mmc9.docx-1-Target_Specificity
Genes (6): MRAS, KIF13A, GAPDH, TRAK2, KIF13B, KIF5B

Column: mmc9.docx-2-Target_Specificity
Genes (5): TRAK2, KIF5B, KIF13A, KIF13B, CDH5
